Paper: PMC12450633 (part 1 of 2)
Source: Rummagene, which extracts columns of genes from supplementary tables. Genes are given as human symbols even where the study used another organism, and not in the table's order.

Column: mmc1.pdf-5-TF; mmc9.pdf-13-TF
Genes (16): EBF1, EHF, ELF3, ETS1, FLI1, FOXP1, GATA4, HNF1B, MEF2C, PAX2, PBX1, RARB, RORA, RORB, TCF7L1, WT1

Column: mmc2.xlsx-Supplementary_Table_2-gene
Genes (977): ABI3BP, ACER2, ACSL4, ACSM3, ACTA2, ACTG2, ADAM23, ADAM28, ADAM32, ADAM33, ADAMTS12, ADAMTS13, ADAMTS17, ADAMTS2, ADAMTS6, ADAMTS9, ADAMTSL1, ADAMTSL2, ADAP2, ADARB2, ADCY4, ADCY5, ADD2, ADD3, ADGRB3, ADGRE5, ADGRF5, ADGRL2, ADGRL3, ADGRL4, ADK, ADRA1B, AFAP1L1, AFF3, AGBL4, AJAP1, AK5, AKAP12, AKT3, ALAS2, ALDH1A2, ALKAL1, ALLC, ANGPT1, ANK1, ANK2, ANK3, ANKHD1-EIF4EBP3, ANKRD36C, ANKRD44, ANKRD55, ANKS1A, ANLN, ANO10, ANO2, ANO3, ANTXR1, ANXA3, ANXA4, AOAH, AOPEP, APBA1, APBA2, APCDD1, APP, AREG, ARHGAP10, ARHGAP15, ARHGAP22, ARHGAP24, ARHGAP31, ARHGAP44, ARHGAP6, ARHGEF10L, ARHGEF3, ARHGEF38, ARL15, ASAP1, ASGR1, ASPM, ATP13A3, ATRNL1, ATXN7, AUTS2, BACE2, BANK1, BCL11A, BCL11B, BCL2, BICC1, BLK, BMERB1, BMP5, BMP6, BMPER, BMPR1B, BMX, BNC2, BOC, BRIP1, BTBD9, BTNL9, C10orf90, C12orf42, C1orf21, C7, CA1, CA8, CACNA1C, CACNA2D1, CADM2, CADPS, CALCRL, CALD1, CALN1, CAMK4, CAPN12, CARD11, CARMIL1, CASR, CATSPERB, CCBE1, CCDC102B, CCDC141, CCDC3, CCL28, CCN1, CCR7, CCSER1, CD163, CD163L1, CD2, CD247, CD36, CD38, CD44, CD69, CD86, CD96, CDH11, CDH13, CDH19, CDH6, CELF2, CEMIP, CEMIP2, CENPE, CENPF, CEP126, CFAP221, CFAP57, CFTR, CHL1, CHODL, CHRM2, CHRM3, CHST11, CHST15, CHST9, CHSY3, CLDN10, CLDN5, CLEC14A, CLIC5, CLIC6, CLMP, CLNK, CLSTN2, CMKLR1, CNTN1, CNTN4, CNTN5, CNTNAP3, CNTNAP3B, COL14A1, COL23A1, COL25A1, COL3A1, COL4A1, COL4A2, COL4A4, COL5A1, COL5A2, COL6A3, COL8A1, COLEC10, CP, CPB1, CPM, CR1, CR1L, CRACD, CRHBP, CRIM1, CRISPLD2, CRP, CSF1R, CSGALNACT1, CSMD2, CTBP2, CTNND2, CTSL, CYBB, CYP2B6, CYP2C19, CYP3A4, CYP3A43, CYP3A5, CYP3A7, CYS1, CYSLTR2, CYYR1, DACH1, DAPP1, DCC, DCDC2, DCLK1, DCLK2, DCN, DDIT4, DENND3, DEPDC1B, DERL3, DGKG, DGKI, DIAPH3, DISC1, DLGAP1, DLGAP2, DMD, DNAH7, DNAH8, DNAJA4, DNASE1L3, DOCK10, DOCK2, DOCK4, DOCK8, DPP10, DPP4, DPYSL3, DSCAM, DSCAML1, DTHD1, DTL, DTNA, DUSP5, DYNC1I1, EBF1, EBI3, ECHDC2, EDA, EDIL3, EDNRA, EFNA5, EFNB2, EGFL7, EGFLAM, EGFR, EGLN3, EHD3, EHF, ELAPOR2, ELAVL4, ELF3, ELOVL7, EMB, EMCN, EML1, EML5, EMP1, ENG, ENOX1, ENTPD1, EPB41L1, EPB41L2, EPB41L3, EPB41L4A, EPB42, EPHA3, EPHA4, ERBB4, ERG, ERRFI1, ERV3-1, ESR2, ESRRG, ETS1, EXT1, F3, F8, FAAH2, FAM135B, FAM153A, FAM171A1, FAR2, FAT3, FAT4, FBLN1, FBLN2, FBN2, FBXL7, FBXO16, FBXO17, FCN2, FCRL5, FCRL6, FDPS, FGD2, FGF10, FGF12, FGF13, FGF14, FGFR1, FGFR2, FGGY, FHDC1, FHIP1A, FHL2, FHL5, FHOD3, FIGN, FILIP1, FLI1, FLRT2, FLT1, FMN1, FMNL2, FOXP1, FPR3, FRAS1, FRMD3, FRMD4A, FRMD4B, FST, FUT8, FYB1, FYN, G6PC1, GABRB3, GABRP, GALNT14, GALNT18, GALNT2, GALNTL6, GAS7, GASK1B, GATA4, GBE1, GCNT1, GDNF, GEM, GFRA2, GHR, GIPR, GLCCI1, GLDN, GLI2, GLIS3, GNA14, GNG2, GNLY, GOLGA8M, GOT1, GPC4, GPC5, GPM6A, GPNMB, GPR20, GRAP2, GRAPL, GREM2, GRHL2, GRIK2, GRIP1, GRK3, GRK5, GRM3, GTSE1, GUCY1A1, GUCY1A2, GULP1, GYPB, GYPE, H2AC18, H2AC19, HAND2, HBA1, HBA2, HBB, HBM, HDAC8, HDAC9, HECW2, HEMGN, HGF, HHIP, HIF1A, HKDC1, HMCN1, HMGA2, HMGCLL1, HNF1B, HPR, HRH1, HS3ST1, HS3ST2, HS3ST3A1, HS3ST4, HSPA1A, HSPG2, HUNK, ICAM1, ICOS, IFI44L, IGF1R, IGF2BP2, IGFBP3, IGFBP7, IGLL5, IGSF21, IKZF1, IKZF3, IL1RAPL1, IL1RAPL2, IL33, IL40, IL7R, INPP4B, INSR, IRF4, ITGA2, ITGA4, ITGA8, ITGA9, ITGAX, ITGB8, ITGBL1, ITIH4, ITIH5, ITK, ITPRIP, JAKMIP2, JAM2, JCHAIN, JPH2, KALRN, KAZN, KCNAB1, KCNE1, KCNH2, KCNH7, KCNIP4, KCNJ15, KCNJ16, KCNMB2, KCNMB4, KCNQ3, KCNQ5, KCTD8, KDR, KEL, KHDRBS2, KIAA1217, KIF14, KIF18B, KIF23, KIFC3, KLHL14, KLHL29, KLHL4, KLRB1, KLRC1, KLRC2, KMO, KRT7, LAMA2, LAMA3, LAMC3, LBP, LCK, LDB2, LDB3, LDLRAD3, LEF1, LGR6, LHFPL2, LHFPL6, LHX2, LIFR, LINGO2, LMOD1, LPAR1, LPGAT1, LRATD1, LRP1B, LRRC1, LRRC4C, LRRC7, LRRK1, LSAMP, LUC7L2, LUZP2, LYPD6, LYPD6B, MACC1, MACROD2, MAGI1, MAMDC2, MAML2, MAP1B, MAP2, MAP3K21, MAPK10, MARCO, MBNL2, MBOAT2, MCTP1, MDGA2, MECOM, MEF2C, MEIS1, MEIS2, MEOX2, MERTK, MGAT4C, MICAL3, MID1, MINAR1, MKI67, MLLT3, MLXIPL, MMRN1, MPPED2, MRC1, MRO, MS4A4E, MS4A6A, MS4A7, MSR1, MSRB3, MTCP1, MYBL1, MYH11, MYO10, MYO1F, MYOCD, MYOM1, MZB1, NAIP, NALCN, NAV1, NAV3, NBPF14, NCALD, NCAM1, NCAM2, NCAPH, NCEH1, NDC80, NDST3, NEBL, NEGR1, NEK10, NELL2, NEURL1B, NEXN, NFASC, NGF, NHS, NHSL2, NIBAN1, NID2, NKAIN2, NKD1, NLGN1, NLGN4X, NOSTRIN, NOVA1, NOX4, NPAS3, NPIPA1, NPIPB4, NPIPB5, NPL, NPNT, NPR3, NR1H4, NR4A1, NRCAM, NREP, NRG1, NRG3, NRP1, NRP2, NRXN1, NTN4, NTNG1, NTRK3, NUAK1, OIT3, OPCML, OSBPL10, OSBPL3, P2RX1, P3H2, P4HA1, PAG1, PAK3, PAK5, PALLD, PALM2AKAP2, PAM, PAMR1, PARD3, PARM1, PARP8, PBX1, PCCA, PCDH17, PCDH7, PCDH9, PCDHGA10, PCDHGA5, PCDHGA6, PCDHGA8, PCDHGB7, PCED1B, PCK1, PCLO, PCSK6, PDE10A, PDE11A, PDE1A, PDE1C, PDE3A, PDE4B, PDE4D, PDE8B, PDGFD, PDGFRA, PDGFRB, PDK1, PDK4, PDLIM3, PDZRN3, PDZRN4, PECAM1, PELI2, PGF, PGM5, PHACTR1, PHLDB2, PIK3R3, PIK3R5, PIP5K1B, PKHD1, PKHD1L1, PLA2G5, PLAC8, PLAT, PLCB1, PLCB4, PLCL1, PLCXD3, PLEKHG1, PLIN4, PLIN5, PLOD2, PLPP1, PLPP3, PLPP4, PLXDC2, PLXNA4, PNPLA3, PODXL, POF1B, POLR2J3, POSTN, POU2AF1, POU4F1, PPARG, PPARGC1A, PPFIA2, PPFIBP1, PPP1R16B, PPP1R9A, PPP2R2B, PPP4R4, PRAG1, PRCP, PRDM6, PREX2, PRH1, PRICKLE1, PRICKLE2, PRKCB, PRKCH, PRKCQ, PRKG1, PROM1, PRR16, PRSS23, PTCHD1, PTCHD4, PTGDR, PTGER3, PTGIS, PTGR1, PTH1R, PTH2R, PTP4A1, PTPN13, PTPN22, PTPN7, PTPRB, PTPRC, PTPRD, PTPRE, PTPRQ, PTPRT, PYHIN1, R3HDM2, RAB3C, RALYL, RAPGEF5, RARB, RASGRP1, RASGRP3, RASSF9, RBMS3, RBPMS, RCAN2, REEP1, RELN, RERG, RFFL, RGCC, RGL1, RGPD1, RGPD2, RGPD3, RGPD5, RGS1, RGS2, RGS6, RGS7BP, RHAG, RHEX, RHOH, RHOJ, RIPOR2, RIPOR3, RNF144A, RNF150, ROBO1, ROBO2, ROR1, RORA, RORB, RRAD, RSPO3, RTN1, RUMY4, RUNX1, RUNX1T1, RUNX2, RUNX3, RXFP1, RYR2, RYR3, SACK1B, SAMD3, SAMSN1, SASH1, SAT1, SCD5, SCGN, SCML4, SCN7A, SCTR, SDK1, SDS, SEC14L1, SEL1L3, SELP, SEMA3A, SEMA3C, SEMA3E, SEMA5A, SEMA6A, SEMA6D, SERPINE1, SERPINE2, SFMBT2, SGCD, SGCZ, SGIP1, SGK1, SGK2, SH3BP5, SH3RF3, SHANK3, SHISA9, SIGLEC1, SKAP1, SLA, SLAMF7, SLC11A1, SLC12A2, SLC13A5, SLC16A10, SLC1A3, SLC22A16, SLC22A25, SLC24A3, SLC25A21, SLC25A37, SLC26A5, SLC2A3, SLC35F3, SLC38A5, SLC4A1, SLC4A10, SLC4A4, SLC5A1, SLC6A3, SLC7A5, SLC7A8, SLC8A1, SLC9A9, SLCO1B1, SLCO1B3, SLCO2A1, SLCO3A1, SLFN12L, SLIT2, SLIT3, SMAD6, SMAD9, SMIM35, SMOC2, SNCA, SNRNP70, SOBP, SORBS1, SORBS2, SOX5, SOX6, SPARCL1, SPATA13, SPDYE18, SPDYE2, SPDYE2B, SPDYE5, SPDYE6, SPECC1, SPECC1L, SPON1, SPP1, SPSB1, SPTA1, SPTB, SRGAP1, SRGAP2, SRGN, SRPX, ST18, ST20-MTHFS, ST6GAL1, ST6GAL2, ST6GALNAC3, ST8SIA4, ST8SIA6, STAB1, STAB2, STAC, STAP1, STAT4, STEAP4, STK17B, STK33, STOX2, STXBP6, STYK1, SVEP1, SYK, SYN3, SYNE1, SYNE2, SYNPO2, SYT1, SYTL2, TACC1, TANC2, TBX20, TBXAS1, TC2N, TCF4, TCF7L1, TEK, TENM2, TENM4, TENT5C, TESC, TESPA1, TGFB2, TGFBR3, THBS1, THEMIS, THSD7A, TIAM1, TIMP3, TLCD4-RWDD3, TLL1, TLR2, TM4SF4, TMEM108, TMEM163, TMTC1, TMTC2, TNFAIP8, TNFRSF21, TOP2A, TOX, TOX2, TOX3, TPM4, TPRG1, TPX2, TRPC4, TRPM3, TRPS1, TSC22D1, TSHR, TSHZ2, TSPAN5, TTN, TVP23C-CDRT4, TXK, TXNDC5, TXNRD1, UBASH3B, UBE2U, UGT1A10, UNC5C, UPB1, UST, UTRN, VAV3, VCAM1, VCAN, VEGFC, VEPH1, VIPR1, VSIG4, VWF, WDR72, WFDC1, WIPF1, WNK2, WNT5B, WWC1, WWTR1, XYLT1, ZC3H3, ZEB2, ZFPM2, ZNF117, ZNF215, ZNF366, ZNF385D, ZNF483, ZNF521, ZNF804A, ZSCAN31, ZSWIM5

Column: mmc3.xlsx-Supplementary_Table_3-Gene
Genes (1283): AADACL2, ABCA13, ABI3BP, ACER2, ACSL4, ACSM3, ACTA1, ACTA2, ACTG2, ADAM2, ADAM23, ADAM28, ADAM32, ADAM33, ADAMDEC1, ADAMTS12, ADAMTS13, ADAMTS17, ADAMTS2, ADAMTS6, ADAMTS9, ADAMTSL1, ADAMTSL2, ADAP2, ADARB2, ADCY4, ADCY5, ADCY8, ADCYAP1R1, ADD2, ADD3, ADGRB3, ADGRE5, ADGRF1, ADGRF5, ADGRG3, ADGRL2, ADGRL3, ADGRL4, ADK, ADRA1B, AFAP1L1, AFF3, AFP, AGBL1, AGBL4, AHSP, AIF1L, AIRE, AJAP1, AK5, AKAP12, AKT3, ALAS2, ALDH1A2, ALK, ALKAL1, ALLC, ANGPT1, ANGPTL4, ANK1, ANK2, ANK3, ANKHD1-EIF4EBP3, ANKRD1, ANKRD36C, ANKRD44, ANKRD55, ANKRD7, ANKS1A, ANLN, ANO10, ANO2, ANO3, ANTXR1, ANTXRL, ANXA3, ANXA4, AOAH, AOPEP, APBA1, APBA2, APCDD1, APCDD1L, APP, AREG, ARHGAP10, ARHGAP15, ARHGAP22, ARHGAP24, ARHGAP31, ARHGAP44, ARHGAP6, ARHGEF10L, ARHGEF3, ARHGEF38, ARHGEF4, ARL15, ASAP1, ASB18, ASGR1, ASIC2, ASPM, ATP13A3, ATP6V0D2, ATRNL1, ATXN7, AUTS2, AZU1, BACE2, BANK1, BBS12, BCAT1, BCL11A, BCL11B, BCL2, BDNF, BHLHE22, BICC1, BLK, BMERB1, BMP5, BMP6, BMPER, BMPR1B, BMX, BNC2, BNIP5, BOC, BPI, BRINP1, BRINP2, BRIP1, BTBD9, BTNL9, C10orf90, C11orf21, C11orf96, C12orf42, C14orf180, C1orf21, C5orf46, C6orf141, C7, CA1, CA8, CACNA1C, CACNA2D1, CADM2, CADM3, CADPS, CALCRL, CALD1, CALN1, CAMK4, CAPN12, CARD11, CARMIL1, CASR, CATSPERB, CCBE1, CCDC102B, CCDC141, CCDC3, CCDC74A, CCDC80, CCL18, CCL19, CCL20, CCL28, CCL3, CCL4, CCN1, CCN2, CCR7, CCSER1, CD160, CD163, CD163L1, CD2, CD247, CD36, CD38, CD44, CD69, CD83, CD86, CD96, CDC20B, CDCA7, CDH11, CDH13, CDH19, CDH4, CDH6, CDH7, CDK15, CELF2, CEMIP, CEMIP2, CENPE, CENPF, CEP126, CFAP221, CFAP57, CFAP58, CFTR, CH25H, CHI3L1, CHL1, CHODL, CHRD, CHRDL1, CHRM2, CHRM3, CHST11, CHST15, CHST9, CHSY3, CLDN10, CLDN5, CLEC14A, CLEC5A, CLIC5, CLIC6, CLMP, CLNK, CLSTN2, CLXN, CMKLR1, CNMD, CNN1, CNTN1, CNTN4, CNTN5, CNTNAP3, CNTNAP3B, COL12A1, COL13A1, COL14A1, COL15A1, COL1A1, COL20A1, COL23A1, COL25A1, COL3A1, COL4A1, COL4A2, COL4A4, COL4A6, COL5A1, COL5A2, COL6A3, COL8A1, COLEC10, CP, CPB1, CPM, CR1, CR1L, CRACD, CRACDL, CREB5, CRHBP, CRIM1, CRIPTO, CRISP3, CRISPLD2, CRP, CSF1R, CSGALNACT1, CSMD2, CSNK2A2IP, CTBP2, CTNND2, CTSL, CX3CR1, CXCL1, CXCL11, CXCL14, CXCL2, CXCL3, CXCL8, CYBB, CYP2B6, CYP2C19, CYP2W1, CYP3A4, CYP3A43, CYP3A5, CYP3A7, CYP3A7-CYP3A51P, CYP7A1, CYS1, CYSLTR2, CYYR1, DACH1, DAPP1, DCC, DCDC2, DCHS2, DCLK1, DCLK2, DCN, DCST2, DDIT4, DENND3, DEPDC1B, DERL3, DES, DGKG, DGKI, DIAPH3, DISC1, DKK2, DLGAP1, DLGAP2, DMD, DNAH7, DNAH8, DNAJA4, DNASE1L3, DOCK10, DOCK2, DOCK4, DOCK8, DPP10, DPP4, DPYSL3, DSCAM, DSCAML1, DTHD1, DTL, DTNA, DUOX2, DUSP5, DYNC1I1, EBF1, EBF2, EBI3, ECHDC2, EDA, EDA2R, EDIL3, EDNRA, EFEMP1, EFNA5, EFNB2, EGFL7, EGFLAM, EGFR, EGLN3, EGR3, EHD3, EHF, ELAPOR2, ELAVL4, ELF3, ELOVL7, EMB, EMCN, EML1, EML5, EMP1, ENG, ENKUR, ENOX1, ENTPD1, EPB41L1, EPB41L2, EPB41L3, EPB41L4A, EPB42, EPHA3, EPHA4, EPHA6, ERBB4, ERG, ERRFI1, ERV3-1, ESR2, ESRRG, ETS1, EXT1, F13A1, F3, F8, FA2H, FAAH2, FAM111B, FAM135B, FAM153A, FAM171A1, FAM171B, FAP, FAR2, FAT3, FAT4, FBLN1, FBLN2, FBN2, FBXL7, FBXO16, FBXO17, FBXO43, FCGBP, FCN1, FCN2, FCRL1, FCRL5, FCRL6, FDPS, FGD2, FGF10, FGF12, FGF13, FGF14, FGF23, FGF7, FGFR1, FGFR2, FGGY, FGR, FHDC1, FHIP1A, FHL2, FHL5, FHOD3, FIGN, FILIP1, FLI1, FLRT2, FLT1, FMN1, FMNL2, FNDC1, FOXP1, FPR1, FPR3, FRAS1, FRMD3, FRMD4A, FRMD4B, FRMD5, FST, FUT8, FYB1, FYN, G6PC1, GABRA5, GABRB3, GABRG3, GABRP, GABRR3, GADD45G, GAL, GALNT13, GALNT14, GALNT17, GALNT18, GALNT2, GALNTL6, GAP43, GARIN6, GAS7, GASK1B, GATA4, GBE1, GCNT1, GDNF, GEM, GFRA2, GHR, GINS3, GIPR, GLCCI1, GLDN, GLI2, GLIS3, GLP2R, GNA14, GNG2, GNLY, GOLGA8M, GOT1, GPAT3, GPC4, GPC5, GPM6A, GPNMB, GPR149, GPR20, GPRIN2, GRAP2, GRAPL, GREM1, GREM2, GRHL2, GRIA4, GRIK2, GRIK3, GRIP1, GRK3, GRK5, GRM3, GRM7, GSDMC, GTSE1, GUCY1A1, GUCY1A2, GULP1, GXYLT2, GYPB, GYPE, H2AC18, H2AC19, H3C11, HAND2, HAS2, HAVCR1, HBA1, HBA2, HBB, HBM, HDAC8, HDAC9, HECW2, HEMGN, HENMT1, HES5, HES6, HGF, HHIP, HHIPL2, HIF1A, HK2, HKDC1, HMCN1, HMGA2, HMGCLL1, HMOX1, HNF1B, HOPX, HPR, HRH1, HS3ST1, HS3ST2, HS3ST3A1, HS3ST4, HSPA1A, HSPA6, HSPG2, HUNK, HYAL4, ICAM1, ICOS, IDO2, IFI44L, IFIT2, IGF1R, IGF2BP2, IGFBP3, IGFBP7, IGLL5, IGSF21, IKZF1, IKZF3, IL1B, IL1RAPL1, IL1RAPL2, IL33, IL33R, IL40, IL7R, INPP4B, INSR, IRF4, ISY1-RAB43, ITGA2, ITGA4, ITGA8, ITGA9, ITGAX, ITGB8, ITGBL1, ITIH4, ITIH5, ITK, ITPRIP, JAKMIP2, JAM2, JCHAIN, JPH2, KALRN, KAZN, KCNAB1, KCND2, KCNE1, KCNE4, KCNH2, KCNH7, KCNH8, KCNIP1, KCNIP4, KCNJ15, KCNJ16, KCNJ18, KCNMB2, KCNMB4, KCNQ3, KCNQ5, KCTD16, KCTD8, KDR, KEL, KHDRBS2, KIAA1217, KIF14, KIF18B, KIF23, KIF26B, KIFC3, KIRREL3, KIT, KLHL14, KLHL29, KLHL4, KLRB1, KLRC1, KLRC2, KLRF1, KMO, KRT23, KRT24, KRT7, KRTDAP, LAMA2, LAMA3, LAMC2, LAMC3, LAMP3, LBP, LCK, LCN15, LDB2, LDB3, LDLRAD3, LEF1, LGR6, LHFPL2, LHFPL6, LHX2, LIFR, LINGO2, LMCD1, LMOD1, LOXL2, LOXL4, LPAR1, LPAR3, LPCAT2, LPGAT1, LRATD1, LRFN5, LRP1B, LRP2, LRRC1, LRRC3B, LRRC4C, LRRC7, LRRK1, LRRTM4, LSAMP, LTA, LTF, LUC7L2, LUZP2, LYPD6, LYPD6B, MAB21L3, MACC1, MACROD2, MAGEC3, MAGI1, MAMDC2, MAML2, MAP1B, MAP2, MAP3K21, MAPK10, MAPK4, MARCO, MBNL2, MBOAT2, MCTP1, MDGA2, MECOM, MEF2C, MEI4, MEIS1, MEIS2, MEOX2, MERTK, MGAM, MGAM2, MGAT4C, MICAL3, MID1, MINAR1, MKI67, MLLT3, MLXIPL, MMP12, MMP8, MMRN1, MNDA, MOXD1, MPPED2, MRC1, MRC2, MRO, MS4A12, MS4A2, MS4A4E, MS4A6A, MS4A7, MSR1, MSRB3, MTCP1, MUC5B, MXD3, MYBL1, MYH11, MYO10, MYO1F, MYO3A, MYOCD, MYOM1, MZB1, NAIP, NALCN, NALF1, NAV1, NAV3, NBPF14, NCALD, NCAM1, NCAM2, NCAPG, NCAPH, NCBP2L, NCEH1, NDC80, NDST3, NEBL, NEGR1, NEIL3, NEK10, NELL2, NEURL1B, NEXN, NFASC, NGF, NHLRC1, NHS, NHSL2, NIBAN1, NID2, NKAIN2, NKD1, NLGN1, NLGN4X, NOSTRIN, NOVA1, NOX4, NPAS3, NPIPA1, NPIPB4, NPIPB5, NPL, NPNT, NPR3, NR1H4, NR4A1, NRCAM, NREP, NRG1, NRG3, NRP1, NRP2, NRXN1, NRXN3, NTM, NTN4, NTNG1, NTRK3, NUAK1, NXPE1, NXPH2, OIT3, OPCML, OR10A2, OR2B6, OR52E5, OR52P1, OSBPL10, OSBPL3, P2RX1, P2RY14, P3H2, P4HA1, PAG1, PAK3, PAK5, PALLD, PALM2AKAP2, PAM, PAMR1, PAPPA, PARD3, PARM1, PARP8, PAX2, PBX1, PCBP3, PCCA, PCDH11Y, PCDH17, PCDH7, PCDH9, PCDHGA10, PCDHGA5, PCDHGA6, PCDHGA8, PCDHGB7, PCED1B, PCK1, PCLO, PCSK6, PDE10A, PDE11A, PDE1A, PDE1C, PDE3A, PDE4B, PDE4D, PDE8B, PDGFD, PDGFRA, PDGFRB, PDK1, PDK4, PDLIM3, PDPN, PDZRN3, PDZRN4, PECAM1, PELI2, PGF, PGM5, PHACTR1, PHLDB2, PI15, PIK3R3, PIK3R5, PIP5K1B, PKD1L3, PKHD1, PKHD1L1, PKIA, PLA2G5, PLAAT1, PLAC8, PLAT, PLBD1, PLCB1, PLCB4, PLCL1, PLCXD3, PLEKHG1, PLIN4, PLIN5, PLOD2, PLPP1, PLPP3, PLPP4, PLXDC2, PLXNA4, PNMA2, PNPLA3, PODXL, POF1B, POLR2J3, POSTN, POU1F1, POU2AF1, POU4F1, PPARG, PPARGC1A, PPFIA2, PPFIBP1, PPM1E, PPP1R16B, PPP1R36, PPP1R9A, PPP2R2B, PPP4R4, PRAG1, PRAMEF10, PRAMEF4, PRCP, PRDM6, PREX2, PRH1, PRICKLE1, PRICKLE2, PRIMA1, PRKCB, PRKCH, PRKCQ, PRKG1, PRKG2, PROM1, PRR16, PRRX1, PRSS23, PSG4, PSG7, PTCHD1, PTCHD4, PTGDR, PTGDS, PTGER3, PTGER4, PTGIS, PTGR1, PTGS2, PTH1R, PTH2R, PTP4A1, PTPN13, PTPN22, PTPN7, PTPRB, PTPRC, PTPRD, PTPRE, PTPRQ, PTPRT, PTPRZ1, PTX3, PYHIN1, R3HDM2, RAB3C, RAB40AL, RAB42, RAB9B, RALYL, RAPGEF5, RARB, RARRES1, RASD1, RASGRP1, RASGRP3, RASSF9, RBMS3, RBPMS, RCAN2, REEP1, REG4, RELN, RERG, RFFL, RGCC, RGL1, RGPD1, RGPD2, RGPD3, RGPD5, RGS1, RGS16, RGS17, RGS2, RGS4, RGS6, RGS7BP, RHAG, RHEX, RHOH, RHOJ, RIMS1, RIPOR2, RIPOR3, RND1, RNF144A, RNF148, RNF150, ROBO1, ROBO2, ROPN1, ROR1, ROR2, RORA, RORB, RRAD, RSPO3, RTKN2, RTN1, RUMY4, RUNX1, RUNX1T1, RUNX2, RUNX3, RXFP1, RYR2, RYR3, SACK1B, SACK1C, SAMD3, SAMSN1, SASH1, SAT1, SCD5, SCGN, SCML4, SCN7A, SCTR, SDK1, SDS, SEC14L1, SEL1L3, SELP, SEMA3A, SEMA3C, SEMA3D, SEMA3E, SEMA5A, SEMA6A, SEMA6D, SERPINB2, SERPINE1, SERPINE2, SFMBT2, SFTA2, SFTPB, SGCD, SGCZ, SGIP1, SGK1, SGK2, SH3BP5, SH3RF3, SHANK3, SHISA9, SIGLEC1, SKA1, SKAP1, SLA, SLAMF7, SLC11A1, SLC12A2, SLC13A5, SLC16A10, SLC16A12, SLC1A3, SLC22A16, SLC22A25, SLC24A3, SLC25A21, SLC25A37, SLC26A3, SLC26A5, SLC26A7, SLC28A3, SLC2A3, SLC35F1, SLC35F3, SLC38A5, SLC44A5, SLC4A1, SLC4A10, SLC4A4, SLC5A1, SLC6A3, SLC7A4, SLC7A5, SLC7A8, SLC8A1, SLC8A3, SLC9A9, SLCO1B1, SLCO1B3, SLCO2A1, SLCO3A1, SLFN12L, SLIT2, SLIT3, SLITRK5, SMAD6, SMAD9, SMIM35, SMOC2, SNCA, SNRNP70, SOBP, SORBS1, SORBS2, SORCS1, SORCS2, SOX4, SOX5, SOX6, SPARCL1, SPATA13, SPDYE17, SPDYE18, SPDYE2, SPDYE2B, SPDYE5, SPDYE6, SPDYE9, SPECC1, SPECC1L, SPMAP2L, SPOCK1, SPON1, SPP1, SPSB1, SPTA1, SPTB, SRGAP1, SRGAP2, SRGN, SRPX, ST18, ST20-MTHFS, ST6GAL1, ST6GAL2, ST6GALNAC1, ST6GALNAC3, ST6GALNAC5, ST8SIA3, ST8SIA4, ST8SIA6, STAB1, STAB2, STAC, STAP1, STAT4, STC1, STC2, STEAP4, STK17B, STK33, STMN2, STOX2, STS, STXBP6, STYK1, SULF1, SUN3, SVEP1, SYK, SYN2, SYN3, SYNDIG1, SYNE1, SYNE2, SYNPO2, SYT1, SYTL2, TACC1, TANC2, TBX20, TBXAS1, TC2N, TCF4, TCF7L1, TCN1, TEK, TENM2, TENM3, TENM4, TENT5C, TESC, TESPA1, TEX15, TEX26, TGFB2, TGFB3, TGFBR3, THBS1, THEMIS, THSD7A, TIAM1, TIMP3, TLCD4-RWDD3, TLL1, TLR2, TM4SF19, TM4SF4, TMEM108, TMEM163, TMEM178B, TMEM212, TMEM26, TMEM52B, TMPRSS13, TMTC1, TMTC2, TNC, TNFAIP8, TNFRSF21, TNFRSF9, TNFSF14, TNFSF15, TOP2A, TOX, TOX2, TOX3, TPM4, TPRG1, TPX2, TRAM1L1, TRPC4, TRPM3, TRPS1, TSC22D1, TSHR, TSHZ2, TSPAN5, TTN, TUBB8, TVP23C-CDRT4, TXK, TXNDC5, TXNRD1, UBASH3B, UBE2QL1, UBE2U, UCP3, UGT1A10, UNC5C, UPB1, UPK1A, UST, UTRN, VAT1L, VAV3, VCAM1, VCAN, VEGFC, VEPH1, VIPR1, VSIG4, VTCN1, VWA2, VWDE, VWF, WDR72, WFDC1, WIPF1, WNK2, WNT5B, WT1, WWC1, WWTR1, XKR4, XYLT1, ZC3H3, ZEB2, ZFPM2, ZNF117, ZNF215, ZNF366, ZNF385D, ZNF483, ZNF521, ZNF804A, ZNF804B, ZNF853, ZSCAN31, ZSWIM5

Column: mmc4.xlsx-Table_S5-gene
Genes (824): ABI3BP, ACER2, ACSL4, ACSM3, ACTA2, ADAM23, ADAM28, ADAM32, ADAMTS12, ADAMTS13, ADAMTS17, ADAMTS2, ADAMTS6, ADAMTSL1, ADAMTSL2, ADAP2, ADARB2, ADCY4, ADCY5, ADD3, ADGRB3, ADGRE5, ADGRF5, ADGRL2, ADGRL3, ADGRL4, ADK, ADRA1B, AFAP1L1, AFF3, AGBL4, AJAP1, AKAP12, AKT3, ALDH1A2, ALKAL1, ALLC, ANK3, ANKRD36C, ANKRD44, ANKRD55, ANKS1A, ANO10, ANO3, ANTXR1, ANXA3, ANXA4, AOAH, AOPEP, APBA1, APBA2, APCDD1, APP, ARHGAP10, ARHGAP15, ARHGAP22, ARHGAP24, ARHGAP31, ARHGAP44, ARHGAP6, ARHGEF10L, ARHGEF3, ARHGEF38, ARL15, ASAP1, ASGR1, ATP13A3, ATRNL1, AUTS2, BACE2, BANK1, BCL11A, BCL11B, BCL2, BICC1, BLK, BMP5, BMP6, BMPER, BMPR1B, BMX, BNC2, BOC, BRIP1, BTBD9, BTNL9, C10orf90, C12orf42, C1orf21, C7, CA8, CACNA1C, CACNA2D1, CADM2, CALCRL, CALD1, CALN1, CAMK4, CAPN12, CARD11, CARMIL1, CASR, CATSPERB, CCBE1, CCDC102B, CCDC141, CCDC3, CCL28, CCN1, CCSER1, CD163, CD163L1, CD2, CD247, CD36, CD38, CD44, CD69, CD86, CD96, CDH11, CDH19, CDH6, CELF2, CEMIP2, CEP126, CFAP221, CFAP57, CFTR, CHODL, CHRM2, CHRM3, CHST11, CHST15, CHST9, CHSY3, CLDN10, CLDN5, CLEC14A, CLIC5, CLIC6, CLMP, CLNK, CLSTN2, CMKLR1, CNTN1, CNTN4, CNTNAP3, CNTNAP3B, COL14A1, COL23A1, COL25A1, COL3A1, COL4A1, COL4A2, COL4A4, COL5A1, COL5A2, COL6A3, COL8A1, COLEC10, CP, CPM, CR1L, CRACD, CRHBP, CRIM1, CRISPLD2, CRP, CSF1R, CSGALNACT1, CTBP2, CTNND2, CTSL, CYBB, CYP2B6, CYP2C19, CYP3A4, CYP3A43, CYP3A5, CYP3A7, CYS1, CYYR1, DACH1, DAPP1, DCDC2, DCLK2, DCN, DENND3, DEPDC1B, DGKG, DISC1, DLGAP1, DLGAP2, DMD, DNAH7, DNASE1L3, DOCK10, DOCK2, DOCK4, DOCK8, DPP10, DPP4, DPYSL3, DSCAM, DSCAML1, DTHD1, DTNA, DUSP5, DYNC1I1, EBF1, EBI3, ECHDC2, EDA, EDNRA, EFNA5, EFNB2, EGFL7, EGFLAM, EGFR, EGLN3, EHD3, EHF, ELAPOR2, ELAVL4, ELF3, ELOVL7, EMB, EMCN, EML1, EML5, ENG, ENOX1, ENTPD1, EPB41L1, EPB41L2, EPB41L3, EPB41L4A, EPHA3, EPHA4, ERBB4, ERG, ERRFI1, ERV3-1, ESRRG, ETS1, EXT1, F3, F8, FAAH2, FAM135B, FAM153A, FAM171A1, FAR2, FAT3, FAT4, FBN2, FBXL7, FBXO16, FBXO17, FCN2, FCRL6, FGD2, FGF12, FGF13, FGF14, FGFR1, FGFR2, FGGY, FHIP1A, FHL2, FHOD3, FIGN, FILIP1, FLI1, FLRT2, FLT1, FMN1, FMNL2, FOXP1, FPR3, FRAS1, FRMD3, FRMD4A, FRMD4B, FUT8, FYB1, FYN, G6PC1, GABRB3, GABRP, GALNT14, GALNT18, GALNT2, GALNTL6, GAS7, GASK1B, GATA4, GBE1, GCNT1, GEM, GFRA2, GHR, GLCCI1, GLDN, GLI2, GLIS3, GNA14, GNG2, GNLY, GOT1, GPC4, GPC5, GPM6A, GRAP2, GRAPL, GREM2, GRHL2, GRIK2, GRIP1, GRK3, GRK5, GRM3, GUCY1A1, GUCY1A2, GULP1, HAND2, HBA1, HBA2, HBB, HDAC8, HDAC9, HECW2, HGF, HHIP, HIF1A, HMCN1, HMGCLL1, HNF1B, HPR, HRH1, HS3ST2, HS3ST3A1, HS3ST4, HSPA1A, HSPG2, HUNK, ICOS, IFI44L, IGF1R, IGF2BP2, IGFBP3, IGFBP7, IGSF21, IKZF1, IKZF3, IL1RAPL1, IL1RAPL2, IL33, IL7R, INPP4B, INSR, ITGA2, ITGA4, ITGA9, ITGB8, ITGBL1, ITIH4, ITK, ITPRIP, JAKMIP2, JAM2, KALRN, KAZN, KCNAB1, KCNE1, KCNH7, KCNIP4, KCNJ15, KCNJ16, KCNMB2, KCNMB4, KCNQ3, KCNQ5, KDR, KHDRBS2, KIAA1217, KIFC3, KLHL29, KLHL4, KLRB1, KLRC1, KLRC2, KMO, KRT7, LAMA2, LAMA3, LAMC3, LBP, LCK, LDB2, LDLRAD3, LEF1, LGR6, LHFPL2, LHFPL6, LHX2, LIFR, LINGO2, LMOD1, LPAR1, LPGAT1, LRATD1, LRP1B, LRRC1, LRRC4C, LRRC7, LRRK1, LSAMP, LUC7L2, LYPD6, MACC1, MACROD2, MAGI1, MAMDC2, MAML2, MAP1B, MAP2, MAP3K21, MAPK10, MARCO, MBNL2, MBOAT2, MCTP1, MDGA2, MECOM, MEF2C, MEIS1, MEIS2, MERTK, MGAT4C, MICAL3, MID1, MLLT3, MLXIPL, MMRN1, MPPED2, MRC1, MRO, MS4A4E, MS4A6A, MS4A7, MSR1, MSRB3, MTCP1, MYBL1, MYO10, MYO1F, MYOM1, NAIP, NALCN, NAV1, NAV3, NBPF14, NCALD, NCAM1, NCAM2, NCEH1, NDST3, NEBL, NEGR1, NEK10, NELL2, NEURL1B, NEXN, NFASC, NGF, NHS, NHSL2, NIBAN1, NID2, NKD1, NLGN4X, NOSTRIN, NOVA1, NOX4, NPAS3, NPIPB4, NPIPB5, NPL, NPNT, NPR3, NR1H4, NR4A1, NRCAM, NREP, NRG1, NRG3, NRP1, NRP2, NTN4, NTRK3, NUAK1, OIT3, OPCML, OSBPL10, OSBPL3, P3H2, P4HA1, PAG1, PAK3, PAK5, PALLD, PALM2AKAP2, PAM, PAMR1, PARD3, PARP8, PBX1, PCCA, PCDH17, PCDH7, PCDH9, PCED1B, PCK1, PCLO, PCSK6, PDE10A, PDE11A, PDE1A, PDE3A, PDE4B, PDE4D, PDE8B, PDGFD, PDGFRA, PDGFRB, PDK1, PDK4, PDZRN3, PDZRN4, PECAM1, PELI2, PGM5, PHACTR1, PHLDB2, PIK3R3, PIK3R5, PKHD1, PKHD1L1, PLA2G5, PLAC8, PLAT, PLCB1, PLCB4, PLCL1, PLCXD3, PLEKHG1, PLIN5, PLOD2, PLPP1, PLPP3, PLPP4, PLXDC2, PNPLA3, PODXL, POF1B, PPARG, PPARGC1A, PPFIBP1, PPP1R16B, PPP1R9A, PPP2R2B, PPP4R4, PRAG1, PRCP, PRDM6, PREX2, PRH1, PRICKLE1, PRICKLE2, PRKCB, PRKCH, PRKCQ, PRKG1, PROM1, PRR16, PRSS23, PTCHD4, PTGDR, PTGIS, PTGR1, PTH1R, PTH2R, PTP4A1, PTPN13, PTPN22, PTPN7, PTPRB, PTPRC, PTPRD, PTPRE, PTPRQ, PTPRT, PYHIN1, R3HDM2, RAB3C, RALYL, RAPGEF5, RARB, RASD1, RASGRP1, RASGRP3, RASSF9, RBMS3, RBPMS, RCAN2, REEP1, RELN, RERG, RGL1, RGPD1, RGPD2, RGPD3, RGPD5, RGS1, RGS7BP, RHEX, RHOH, RHOJ, RIPOR2, RIPOR3, RNF144A, RNF150, ROBO1, ROBO2, ROR1, RORA, RORB, RSPO3, RTN1, RUNX1, RUNX1T1, RUNX2, RUNX3, RXFP1, SACK1B, SAMD3, SAMSN1, SASH1, SAT1, SCD5, SCGN, SCML4, SCN7A, SCTR, SDK1, SDS, SEC14L1, SEL1L3, SEMA3A, SEMA3C, SEMA3D, SEMA3E, SEMA5A, SEMA6A, SEMA6D, SERPINE1, SERPINE2, SFMBT2, SGCD, SGCZ, SGIP1, SGK1, SGK2, SH3BP5, SH3RF3, SHANK3, SHISA9, SIGLEC1, SKAP1, SLA, SLC11A1, SLC12A2, SLC13A5, SLC16A10, SLC1A3, SLC22A25, SLC24A3, SLC25A21, SLC25A37, SLC26A5, SLC2A3, SLC35F3, SLC4A10, SLC4A4, SLC5A1, SLC7A5, SLC7A8, SLC8A1, SLC9A9, SLCO1B1, SLCO1B3, SLCO2A1, SLCO3A1, SLFN12L, SLIT2, SMAD6, SMAD9, SMIM35, SMOC2, SNRNP70, SOBP, SORBS1, SORBS2, SOX5, SOX6, SPATA13, SPECC1, SPECC1L, SPON1, SPP1, SPSB1, SRGAP1, SRGAP2, SRGN, SRPX, ST18, ST20-MTHFS, ST6GAL1, ST6GAL2, ST6GALNAC3, ST8SIA4, ST8SIA6, STAB1, STAB2, STAC, STAT4, STEAP4, STK17B, STK33, STOX2, STXBP6, STYK1, SVEP1, SYK, SYN3, SYNE1, SYNE2, SYNPO2, SYT1, SYTL2, TACC1, TANC2, TBX20, TBXAS1, TC2N, TCF4, TCF7L1, TEK, TENM2, TENM4, TESC, TESPA1, TGFB2, TGFBR3, THBS1, THEMIS, THSD7A, TIAM1, TIMP3, TLCD4-RWDD3, TLL1, TLR2, TM4SF4, TMEM108, TMEM163, TMTC1, TMTC2, TNFAIP8, TNFRSF21, TOX, TOX2, TOX3, TPM4, TPRG1, TRPM3, TRPS1, TSC22D1, TSHR, TSHZ2, TSPAN5, TTN, TVP23C-CDRT4, TXK, UBASH3B, UBE2U, UGT1A10, UNC5C, UPB1, UST, UTRN, VAV3, VCAM1, VCAN, VEGFC, VEPH1, VIPR1, VSIG4, WDR72, WFDC1, WIPF1, WNK2, WWC1, WWTR1, XYLT1, ZEB2, ZFPM2, ZNF117, ZNF366, ZNF385D, ZNF521, ZSCAN31, ZSWIM5
